Paper: PMC12597824 (part 3 of 3)
Source: Rummagene, which extracts columns of genes from supplementary tables. Genes are given as human symbols even where the study used another organism, and not in the table's order.

Column: 41588_2025_2346_MOESM4_ESM.xlsx-SupplementalTable11-Supplemental_Table_11_eQTL_analysis_of_GTEx_tissues
Genes (861): ABCA2, ABCD1, ABCD2, ABHD11, ABHD16A, ABT1, ACBD4, ACOT2, ACTL9, ACTR1B, ADAMTS10, ADAMTSL5, ADAT2, ADGRG7, AGAP4, AGAP5, AGAP9, AIF1, AKAP17A, AKT3, ALG10, ALPK3, AMY2A, AMY2B, ANAPC15, ANAPC2, ANKRD23, ANKRD36, ANKRD36B, ANKRD39, ANKS4B, ANTXRL, ANXA8, ANXA8L1, APOBR, APOM, AQP12A, ARFRP1, ARHGAP11A, ARHGAP11B, ARHGEF5, ARID3B, ARL17A, ARL17B, ARMC10, ARMC5, ARRDC1, ASB12, ASL, ASTL, ASXL1, ATAD3C, ATF7, ATP13A1, ATP6V1G2, B4GALT7, BAG2, BAG6, BCAP31, BHLHA9, BICRA, BIRC7, BOLA1, BOLA2, BTN1A1, BTN2A1, BTN2A2, BTN3A1, BTN3A3, BTNL9, C12orf43, C13orf46, C1QTNF9, C1QTNF9B, C20orf96, C22orf39, C2CD4C, C6orf118, C8G, CACNA1B, CALB2, CALY, CAPNS2, CARD14, CARTPT, CASKIN2, CASP1, CASP5, CASS4, CASTOR2, CBR1, CBX2, CBX4, CCDC116, CCDC125, CCDC144A, CCDC183, CCDC40, CCL11, CCL2, CCL4, CCL4L2, CCNG1, CCRL2, CCT6A, CCZ1, CD1E, CDC42EP1, CDC45, CDK11A, CDK11B, CDK7, CDRT15, CENPS, CFAP276, CFC1B, CFHR1, CFHR4, CFL2, CHAC2, CHAMP1, CHCHD2, CHMP2A, CHORDC1, CHRFAM7A, CHRNA7, CIMIP2A, CKMT1A, CLDN23, CLEC18A, CLEC18B, CLEC18C, CLIC3, CNNM3, CNNM4, CNTNAP3B, CORO1A, COX5A, CPAP, CRCP, CRLF2, CROCC, CRX, CRYM, CSNK2B, CSTF1, CT45A9, CT55, CTAG2, CTAGE4, CTAGE6, CTAGE8, CTAGE9, CTCF, CTRL, CYP1A1, CYP21A2, CYP2A6, CYP2A7, CYP2C9, CYP2E1, CYP4A11, CYP4F12, CYTL1, DAP3, DCUN1D4, DDX19A, DDX51, DEFA1, DEFA3, DEFA4, DEFA5, DEFA6, DEFB1, DEFB103B, DEFB105A, DEFB106A, DEFB108B, DEFB115, DEFB4B, DGCR6, DHODH, DHRS11, DHRS2, DHX36, DOK3, DPEP2NB, DPEP3, DUSP2, DUSP22, DUX4, DXO, EBAG9, EDC3, EDC4, EEF2K, EEIG2, EHBP1L1, EIF2AK3, EIF3C, EIF5AL1, ELAPOR1, ELOA2, ELSPBP1, EMB, ENKD1, ENPP7, ENTPD8, EOLA1, EPM2A, ESRP2, ESS2, EYA3, F8A1, FAAP20, FAM110C, FAM178B, FAM185A, FAM193B, FAM209A, FAM209B, FAM216B, FAM240C, FAM246A, FAM25C, FAM86B2, FAM90A1, FAM90A8, FAM9A, FAN1, FBXO30, FBXO4, FBXW5, FCER1A, FCGR1A, FCGR2A, FCGR2C, FCGR3A, FCGR3B, FCSK, FEM1B, FGF19, FGF4, FGFBP1, FKBP6, FOLH1, FOXD4L3, FOXD4L5, FOXD4L6, FOXL1, FOXL3, FOXO4, FRG2, FUOM, GABRD, GCNA, GET4, GGT1, GGTLC2, GGTLC3, GLT6D1, GOLGA6A, GOLGA6D, GOLGA6L1, GOLGA6L10, GOLGA6L22, GOLGA6L4, GOLGA6L6, GOLGA8F, GOLGA8H, GOLGA8J, GOLGA8N, GOLGA8O, GOLGA8T, GPAT2, GPER1, GPHRB, GPR65, GRAP, GRAPL, GRIN1, GSTA5, GSTT2, GSTT4, GSX1, GTF2H2, GTF2H2C, GTF2IRD2B, GTPBP4, GTPBP6, GUSB, GYPB, H2AC19, H2AC21, H3C14, H4C14, H4C15, HDHD2, HERC2, HIC2, HJV, HMGN4, HMMR, HNRNPCL1, HNRNPCL2, HNRNPCL3, HSD17B7, IDH3G, IGLL5, IL18BP, IMMT, IMPDH1, INPPL1, INSYN1, ISLR, ISLR2, ITGA10, ITGAD, IZUMO2, JMY, KANSL1, KANSL3, KAT14, KCNIP3, KCNJ12, KCTD19, KCTD5, KCTD7, KDM2B, KDM3A, KIR3DL1, KLHL40, KLHL41, KRABD5, KRT18, LAIR1, LARP4B, LAT, LCE3D, LCN12, LCN6, LCN9, LEAP2, LGALS2, LGALS9C, LHFPL4, LIAT1, LIG1, LILRB3, LILRB5, LIX1L, LMAN1L, LMAN2L, LMBR1L, LMNB2, LMNTD2, LMTK1, LOC102724197, LONRF1, LOXL1, LPCAT2, LRRC36, LRRC37A2, LRRC66, LRTOMT, LSS, LST1, LTA, LY6G5B, LY6G5C, MAGEA1, MAGEA11, MAGEA3, MAGEA6, MAPK1, MARVELD2, MATN1, MCAT, MCCC2, MCCD1, METTL2B, METTL9, MEX3C, MFHAS1, MICA, MICB, MIEF2, MMEL1, MMP23B, MOSMO, MPV17L2, MRGPRX1, MRPL20, MRPL40, MRPL52, MSN, MST1, MSTO1, MSX1, MTLN, MTMR6, MUC12, MUC20, MUC3A, MYEOV, NAALAD2, NADSYN1, NAIP, NBPF1, NBPF11, NBPF15, NBPF20, NBPF9, NCF1, NCR3, NDOR1, NDUFAF8, NECAP2, NELFE, NFAT5, NFATC2IP, NFILZ, NMB, NOB1, NOC3L, NOMO1, NOMO2, NOMO3, NOTCH2, NOTCH2NLA, NOTCH2NLB, NOTCH2NLC, NPEPPS, NPFF, NPHP1, NPIPA1, NPIPA3, NPIPA8, NPIPB12, NPIPB15, NPIPB2, NPIPB5, NPIPB6, NPIPB8, NPIPB9, NPY4R, NRN1L, NSMF, NSUN3, NTAN1, NUDCD2, NUDT4, NUMA1, NUP58, NUPR1, NUPR2, NUTF2, OCLN, ODF2L, OPN1LW, OR1E2, OR2F2, OR2J2, OR2T2, OR2Z1, OR4A15, OR4A16, OR4A47, OR4A5, OR4C12, OR4C13, OR4C15, OR4C16, OR4C3, OR4C46, OR4C5, OR4K1, OR4K13, OR4K14, OR4K15, OR4K5, OR4L1, OR4M1, OR4M2B, OR4N2, OR4N4C, OR4Q3, OR4S1, OR5AP2, OR5AR1, OR5AS1, OR5D13, OR5D16, OR5D18, OR5D3, OR5F1, OR5I1, OR5J2, OR5L1, OR5L2, OR5M10, OR5M3, OR5M8, OR5M9, OR5T1, OR5T2, OR5T3, OR5W2, OR6B1, OR8H2, OR8H3, OR8I2, OR8J1, OR8J3, OR8K1, OR8K3, OR8U3, ORAI1, ORAI2, OSCAR, OTOA, OTUD7A, P2RX3, PANK4, PARD6A, PARN, PARP8, PAXX, PCNX3, PDE4DIP, PDPK1, PDPR, PDX1, PDXDC1, PDZD4, PEX11B, PEX26, PEX3, PGD, PHKG1, PHOX2A, PIAS2, PIAS3, PIGW, PLA2G4C, PLCXD1, PLEKHG4, PLGLB1, PLIN4, PLIN5, PLK5, PLXNB3, PML, PNPT1, POLR1A, POLR2J, POLR2J3, POLR3GL, POM121, POTEB, POTEB3, POTEI, POTEJ, POTEM, PPIAL4A, PPIAL4G, PPIAL4H, PPIL1, PPIP5K1, PPP1R3B, PPP2R2D, PRAG1, PRAMEF12, PRAMEF13, PRAMEF14, PRAMEF15, PRAMEF17, PRAMEF18, PRAMEF20, PRAMEF33, PRAMEF8, PRAMEF9, PRAP1, PRB1, PRG3, PRIM2, PRKX, PRMT5, PRODH, PRR23D1, PRRC2A, PRSS27, PRSS3, PRXL2B, PSG6, PSG7, PSG9, PSKH1, PSMB10, PTCD3, PTP4A2, PTPN12, PTPN20, PWWP4, QTGAL, RABEP2, RANBP10, RASA4, RASA4B, RASSF7, RBM19, RBM23, RBM8A, RBMS1, RCC1L, RDH16, REEP1, RELL2, RGCC, RHBDF1, RHCE, RHD, RHNO1, RHOXF2, RIF1, RIPOR1, RNASE3, RNF121, RNF17, RNF213, RNPC3, RPIA, RPS17, RPS9, RRAGB, RRN3, RRP7A, RSBN1L, RSPH10B2, RTEL1, RTF2, RUMY1, RUMY4, SACK1G, SAGE1, SAPCD2, SBDS, SCART1, SCCPDH, SCUBE3, SDF2L1, SDHA, SDR42E2, SERHL2, SERINC2, SETD4, SF3B3, SHANK2, SHC2, SHPRH, SLC16A8, SLC25A1, SLC25A45, SLC26A11, SLC27A5, SLC28A1, SLC2A13, SLC35E2B, SLC44A4, SLC51A, SLC52A3, SLC5A10, SLC6A2, SLC6A8, SLC7A6, SLC7A6OS, SMAD4, SMCR8, SMG1, SMPD3, SMPDL3B, SNRNP200, SOX7, SPAG11A, SPAG11B, SPATA18, SPATA31A6, SPATA31E1, SPDYE11, SPDYE16, SPDYE17, SPDYE5, SPDYE6, SPDYE8, SPDYE9, SPIN2A, SPMIP9, SPN, SPNS1, SRGAP2B, SRPK3, SS18L2, SSR4, SSRP1, SSU72L4, SSX3, SSX7, STARD7, STH, STPG3, STRC, SULT1A2, SULT2A1, SYCE1, SYNGR2, SYT15, TAF1, TAF11L13, TAF11L14, TAF11L2, TARBP2, TBC1D16, TBC1D21, TBC1D26, TBC1D28, TBC1D3B, TBC1D3L, TBXT, TEPSIN, TEX28, TGFB1I1, TGFB3, THOC3, THY1, TMC4, TMED9, TMEM100, TMEM108, TMEM121, TMEM131, TMEM141, TMEM185A, TMEM240, TMEM248, TMSB15A, TNF, TNFRSF14, TNXB, TOP3A, TOP3B, TP53TG3D, TPRX1, TPSB2, TPTE, TRAF2, TRIM28, TRIM43B, TRIM48, TRIM49B, TRIM49C, TRIM49D1, TRIM50, TRIM51G, TRIM64B, TRIM64C, TRIM73, TRIM74, TRIM77, TRIML1, TRIML2, TRMT9B, TSEN54, TSPO, TSPY4, TSSK2, TTLL12, TUBAL3, TUBB8B, TULP3, TVP23B, TYW1, UAP1L1, UBE2M, UBL7, UFD1, UGT2B10, UGT2B28, UPF3A, UPK3BL1, UQCRC2, UQCRQ, USP17L2, USP17L4, USP17L7, USP51, VAMP7, VMA22, WASHC1, WDR73, WHR1, WWP2, XAGE1B, XAGE3, XKR5, XPO6, YPEL1, YY1AP1, ZBED1, ZBTB1, ZBTB25, ZBTB45, ZBTB47, ZC4H2, ZDHHC11, ZDHHC11B, ZFP30, ZFP82, ZMYND19, ZNF101, ZNF107, ZNF117, ZNF138, ZNF146, ZNF260, ZNF33B, ZNF383, ZNF420, ZNF449, ZNF451, ZNF479, ZNF496, ZNF527, ZNF541, ZNF566, ZNF568, ZNF569, ZNF570, ZNF571, ZNF595, ZNF607, ZNF664, ZNF679, ZNF680, ZNF705D, ZNF705G, ZNF716, ZNF726, ZNF730, ZNF736, ZNF75D, ZNF761, ZNF793, ZNF804A, ZNF813, ZNF875, ZNF92, ZNG1A, ZNHIT3, ZP2, ZP3, ZSCAN2
